Gene lists read by software from the paper's tables and supplementary files (Rummagene). Names were converted to human gene symbols, whatever the organism studied; row order is not kept.

Genes (35): EGLN1, ARHGEF11, PLCG2, CARD6, MAOB, LAPTM5, EDAR, TNFRSF9, UNC13A, TLR4, EPHA2, TBL1X, EPB41L3, INHBB, SEMA5A, SGPP2, ANK1, EEF1A2, PARD6B, SNAI2, EPHA3, RPS6KA2, TIMP3, LAMA1, NOG, ACSL5, CARD11, COL1A1, PPARG, GALNT6, FGFR1, DNAJA1, P2RY2, KITLG, PAK6
Column: 41598_2017_19010_MOESM15_ESM.xlsx-LN1_vs_LN2-Unnamed_211
Caption: and interactions with the extracellular matrix (ECM) than ZsG cells (Supplementary Tables 7A and **7B**)  Supplementary table 7B

Genes (26): PLCG2, MAOB, XYLT1, PPARG, TLR4, KITLG, PAK6, LAMA1, LAPTM5, ABCG2, ACSL5, EGLN1, HSD11B1, IL1R2, STS, PLAAT3, KCNJ15, SGPP2, FGFR1, PHLPP2, RPS6KA2, EPHA2, HMGCS1, COL1A1, GALNT6, PI4KA
Column: 41598_2017_19010_MOESM15_ESM.xlsx-LN1_vs_LN2-Unnamed_213
Caption: and interactions with the extracellular matrix (ECM) than ZsG cells (Supplementary Tables 7A and **7B**)  Supplementary table 7B

Genes (17): PI4KA, PLCG2, TLR4, PAK6, INHBB, PARD6B, IL1R2, ACSL5, PPARG, LAMA1, SNAI2, CARD11, KITLG, EDAR, COL1A1, TNFRSF9, CARD6
Column: 41598_2017_19010_MOESM15_ESM.xlsx-LN1_vs_LN2-Unnamed_215
Caption: and interactions with the extracellular matrix (ECM) than ZsG cells (Supplementary Tables 7A and **7B**)  Supplementary table 7B

Genes (12): TLR4, ANK1, FGFR1, KITLG, PAK6, HSD11B1, LAMA1, TIMP3, PPARG, PLCG2, IL1R2, EGLN1
Column: 41598_2017_19010_MOESM15_ESM.xlsx-LN1_vs_LN2-Unnamed_217
Caption: and interactions with the extracellular matrix (ECM) than ZsG cells (Supplementary Tables 7A and **7B**)  Supplementary table 7B

Genes (11): EEF1A2, IL1R2, PLCG2, COL1A1, RPA4, PPARG, TLR4, MAOB, RPS6KA2, LAMA1, GATA3
Column: 41598_2017_19010_MOESM15_ESM.xlsx-LN1_vs_LN2-Unnamed_219
Caption: and interactions with the extracellular matrix (ECM) than ZsG cells (Supplementary Tables 7A and **7B**)  Supplementary table 7B

Genes (829): ITGB4, OLR1, IFNAR1, HSD11B2, FYN, SGO1, STX3, PFKM, SESN2, ORAI2, ICAM1, AKT1S1, WNT10B, MAGI1, MAD1L1, PLA2G4A, PLCE1, PPM1B, BTC, FGFR2, GNA12, PPP2CA, AKT3, BMP8B, CD47, DAGLA, CACNG4, PLCG1, KIT, TRAF2, FN1, UNC13A, EEF2, MAPK8IP3, RRAGC, CUL2, IRF1, NKD2, PKN2, ATF2, PDGFC, CDC25C, PTCH1, RRAGB, ARRB2, CAMKK1, WNT5A, CSNK1G2, IL23A, HSD11B1, VDR, TBC1D1, TBPL1, STAT5B, TAOK1, NFKBIE, COL4A4, COL2A1, NF1, IL20RA, ACACB, RORC, GUCY1A1, TAF10, PPP2R5B, CCND2, SMURF1, RB1, FBXO43, ADRB2, IKBKG, NRAS, PIK3CD, CACNG8, CSF1R, MLST8, CAMKK2, PPM1D, CLCF1, HSD17B1, CAMK2B, LIFR, EGLN1, MYLK4, IMPA2, SMAD1, MOB1A, CARD11, SYNJ2, ZMAT3, TLN2, APAF1, NFKB2, MAP4K4, CCNA2, MYD88, HSP90B1, SHISA5, SMC3, MAPK11, SPHK1, TSC2, TEAD4, DKK1, TEC, GABRA2, MAPK7, SOX2, TEAD2, RORA, SCD5, STAT1, STX1B, HDAC1, GNG11, MTM1, HMOX1, FBXW11, NTRK2, PAK3, STRADB, ATP1A1, NCOA1, PIP4K2A, VDAC1, WNT16, AP2A2, DUSP2, VAV2, OXTR, MEF2C, ITGA10, IL6R, CACNA1S, TFDP2, PAK6, MCM5, COL11A1, PLA2G4E, RGL2, ATP6V0B, PTPRR, GABRP, RPS6KB2, PRKCQ, SHC3, ATP1B1, ERCC2, RXRB, PKN1, CFTR, FADS2, IL13RA1, MGLL, FZD2, FGF13, CPT1B, BHLHE41, TRADD, FLNA, OSMR, IL15RA, CBLC, TGFB2, NFATC2, CREB3L1, ATG12, TGFB1, CDS2, ATP6V0E2, CCNB2, TH, IFNAR2, HTR2C, PDGFD, BUB1B, PRKX, MAGI3, KCNB1, CACNA2D4, CAT, AP2S1, GHR, SNAP25, MAP2K2, RAB23, TAF1, PIP4K2C, TNNC2, TIAM1, TBL1X, PRKAG2, RPS6KA3, RPS6KA2, RALB, CAB39L, MED13L, TAF11, NCOA2, LPAR6, DRD2, WNT3, NPAS2, ACSBG2, GABRA3, TAF7, CD82, CD40, IL20RB, TCF7L1, PLD2, ELOB, CDKN1B, CTNNBIP1, INHBB, KSR1, EGLN2, NTF3, PLA2G4C, SDC4, RGL1, CD44, PPP2CB, RAPGEF1, WTIP, FZD4, PIK3AP1, NKD1, JAK3, INPPL1, ATP6V0D2, HMGCR, COL1A2, STAG2, PRKCE, PAK4, PDK1, ACOX2, LAMTOR3, STK36, CYP11A1, RAPGEF6, TAB2, TP73, MED14, STAT5A, CISH, AGRN, BRAF, PMAIP1, PXN, S1PR1, NR1D1, COL5A2, MLKL, APC2, BCL3, CXCL10, IMPA1, TAF5, CSNK1G1, GNG4, VANGL1, RELA, GUCY1A2, STAT2, SLC2A4, ATP2A2, SCP2, RGS14, CYP2J2, PTGER3, TAF15, TNFRSF11A, IL7R, ENO2, BMP2, STAT6, SPRY2, PPARA, CLTA, RRAS, PTGS2, PRKACB, EIF4B, TICAM1, RAP1GAP, SMAD6, TEAD1, RRAGD, NRG1, OCRL, PRKCA, LPAR2, EIF4EBP1, CALB1, CACNA2D3, CDC42, PRKAB2, CHEK2, PRKCD, CAMK2D, MAPKAPK2, ITGB7, MAPK3, SPRY4, FZD10, MAPK14, IL1A, GAS1, ATP6V0C, FGFR3, ITGA2B, STXBP1, PPP2R3A, TLR2, MYB, SCNN1A, MAPK8IP2, MED24, SIPA1L3, GNB4, IPPK, INHBA, LYN, SKP2, ITGA4, COL5A1, ETS2, TCF7, TP53BP2, SPP1, THBS3, PLCD1, PIK3R3, PORCN, FGFR4, YWHAB, COL6A3, GNB5, PDHA1, KAT2B, TBP, EREG, ACSL4, EPHA2, RAG1, TAF4B, SERPINB5, BCL2L11, GDF9, PDGFRB, SREBF1, TIMP1, WNT9A, TNXB, RAP1A, PLCB4, ADCY6, TGFBR2, CREB3L2, CYP1A1, MAPK10, YWHAE, GPC4, SLC27A2, ANGPTL4, FOXO3, ATP6V1E1, STK11, RAB3A, CHRM3, LAMA4, CLTCL1, DUSP9, THEM4, IL1R1, TP53, CAMK4, ACVR1C, HHIP, MET, ADRA1D, ID2, SMURF2, IL6, VEGFA, ITCH, INPP4B, FZD5, CXCL3, AXIN2, RICTOR, GAB2, ADCY7, WNT6, IL12RB2, CSF2, MAP3K2, DNM1, VDAC3, PTAFR, IL12A, PPP3R1, FGF2, IL6ST, GYS1, STAM2, BCL6, PRKAA1, CDS1, TNFSF11, SOCS1, FZR1, RASA3, ECSIT, SYNJ1, DBF4, TAF13, HSD17B8, CSF1, IL24, HBEGF, WNT2B, CCNB1, SMAD7, RAC3, RAPGEF5, LAMA1, CCND3, PERP, CXCL2, EDN1, ULK3, WNT7B, RASAL2, CYP7B1, NFKBIB, BIRC2, ULK2, RYR1, SPRED3, IL7, WNT5B, FGFR1, CCNH, XIAP, CPEB1, TAF1L, AKR1C1, CDC27, MAP4K2, RASSF5, PIK3CA, RBL1, ADORA2B, BNIP3, PPP3CB, STIM1, ITGAV, ATP2B4, IL11, MAPK8IP1, CCNA1, E2F1, LPAR4, FZD9, FYB1, PARD6A, BCL10, INSR, ITGA11, GTF2F2, CDK7, TBK1, ACSL1, PLA2G2A, ETS1, GTF2H4, CDC14B, STX2, CLTB, LAMA3, JAK1, PFN4, CDC45, PLCB3, IFNGR2, GLI1, DDIT4, COL6A1, AKR1C3, SCD, MAGI2, NAPA, GNAO1, SENP2, P2RY1, FKBP5, DDB2, PRKAA2, ADRA1B, SIN3A, RAC2, TAF9B, MAP2K6, DLG4, F2R, RAPGEF2, DUSP3, PLAU, HRH1, SPRY1, FPR1, EIF4E, COL3A1, RASA2, CRKL, CCL2, NOD2, LEF1, FOSL1, TAB3, CDC20, RASGRF1, ATP6V1B1, CACNG7, LEPR, TNFRSF1A, GNAL, SMC1A, SIPA1L2, COL27A1, FOXO6, KL, ACVR1, ROCK2, TLR4, TAF6, MAP2K1, LATS2, SLC27A4, CD8A, GNAI2, HMMR, CREB1, MECOM, GTF2H2C, DUSP4, DCN, MCL1, CPT2, SCNN1G, ANAPC11, IGF1R, EHHADH, TAF9, PDGFB, RPS6KA1, TAF8, PPP2R2C, ADCY9, CLTC, FAAH, FZD1, THRA, SLC27A1, SKP1, FASN, ELK1, TRAF6, WNT3A, KITLG, AMOT, ILK, SLC8A1, ACSL5, IL2RG, TBXA2R, BAMBI, BPNT2, ATP6V0A4, SFN, SLC27A6, NOTCH1, CTNNB1, GNA15, TFRC, ESR1, E2F2, ATM, IGFBP3, ATP2B1, STAG3, PIP4K2B, SMC1B, PKN3, NSF, ITGA1, ACACA, MYC, DUSP8, SESN3, AR, PAK2, ITGB1, GRIN2D, ANGPT4, SLC16A10, ALOX5, SERPINE1, CDC26, SNAI2, IL1B, JAK2, SRD5A3, LAMC2, CXCL8, LAMA2, BMPR1B, PLCD3, ITGB8, IL13RA2, CACNA1B, INHBE, CRY1, PIAS4, TNF, IL1R2, SFRP1, E2F5, ACTB, ID4, RUVBL1, FLNC, BID, CSNK1A1, PITX2, ARAF, RAP1B, NLK, PPP2R1A, AP2A1, PLK1, SMAD5, TP53I3, MAD2L1, CSF3, STAM, GNAS, CXCL12, ITGB2, ITGA2, PER1, CACNA2D1, SESN1, DBI, ATP1B3, PI4KA, FRAT2, PTGFR, STEAP3, UGT1A6, CCND1, STS, HSPB1, HDAC3, THRB, ITGA7, ATP6V1E2, SOCS5, RPS6KB1, ABL2, PLA2G4B, DGKI, PIP5K1A, NGFR, PRICKLE1, ATP6V1H, DGKG, MAP2K5, MAPKAPK3, PIK3C2A, CACNB3, TCIRG1, PGK1, COL6A2, GADD45B, ORC2, WEE1, SOCS7, LPAR3, CASP8, SORBS1, CACNB4, NOG, PLA2G12A, MRAS, BDNF, FLNB, INPP1, GTF2IRD1, COL1A1, RPS6, PTK2, ITPR2, FZD7, CPT1C, NGF, DUSP10, IRAK1, ANAPC2, AKT2, RASAL1, BMPR2, SLC27A5, MAP3K12, CDC37, STK3, PPP2R5D, TNC, MAP3K11, CD38, RHOA, LIPE, LHB, PLA2G6, PRLR, LCK, AGAP2, PHLPP2, PGAM5, PTTG1, MAPT, DUSP1, MED12, CREB5, PRKAG1, GTSE1, MED16, SIPA1, ATF4, PFKFB3, MAP2K7, NF2, INPP5J, TCF7L2, DVL2, VEGFC, AKR1D1, SMO, BIRC3, TNFAIP3, TAOK2, CCNG1, CDC16, GLI2, LPAR1, PDGFA, MKNK2, GABRG2, PIK3CB, SULT2B1, CACNA1C, CCNE1, FZD8, GYS2, RAB5B, CBL, COL4A1, RCAN2, NOTCH3, ULK1, CCN2, CPLX1, YWHAH, CASP7, BAX, TF, CDK6, FZD6, VASP, SPHK2, MYLK, PLTP, ITGA3, CXCL1, COL4A6, IL18R1, LAMC1, CDKN1C, PLCG2, PLCB1, RAC1, PLAAT3, DLG2, JUNB, MOB1B, FBXL3, RAB5A, CDC23, SLC16A2, MMP2, IRAK4, RIPK1, PARD6B, VANGL2, ALDOA, FKBP4, DLG1, SPRED1, GNG10, RELB, THBS2, TRAF1, FOXO1, DAAM2, LTBP1, TYK2, TAS2R5, PFKFB4, STK4, CCNE2, FGF5, GTF2H2, LAMB3, COL5A3, RASSF6, PPARG
Column: 41598_2017_19010_MOESM15_ESM.xlsx-LN1_vs_LN2-Unnamed_222
Caption: and interactions with the extracellular matrix (ECM) than ZsG cells (Supplementary Tables 7A and **7B**)  Supplementary table 7B

Genes (590): SIN3A, PARD6A, HDAC1, VAV2, FGFR2, PRKCE, SIPA1L3, FOXO3, TICAM1, MMP2, GRK3, MAGI1, AKT3, RAP1A, EDN1, INPPL1, PI4KA, STK4, BNIP3, PAK3, ALDOA, PLCG2, NLK, CXCL9, IL1A, CD8A, EIF4EBP1, PDGFC, OCRL, ACSL4, WTIP, TNFRSF11A, WNT5B, KSR1, GNG11, RAPGEF6, BRAF, AKT1S1, FZD9, CTNNB1, SCD, BUB1B, MYD88, JAK3, BDNF, IL1R1, PPP2CB, JUNB, STAT1, SYNJ1, DBF4, CSNK1A1, TP53, ATP2A2, RAPGEF2, GNB5, CDKN1B, LCK, ADCY7, FRAT2, OLR1, MKNK2, SOCS7, GAB2, TEC, PRKCA, TFRC, SPHK1, PLCB3, CCL26, RAPGEF1, MED14, FLNB, TBK1, CCNB1, RASSF6, IMPA2, ATP1A1, NRAS, CXCL12, XIAP, TNFAIP3, ACACA, GPC4, CCND1, CDC27, PARD6B, RRAS, SLC27A5, PPP1R3F, FADS2, BMPR1B, CPT1B, RGS14, HSP90B1, TF, PXN, CCL2, MAPK8IP3, PLA2G4A, RPS6KA1, PLA2G2A, CRKL, RPS6KA2, GADD45B, PPM1B, IL6, ABL2, NGFR, RASAL2, CCNH, NOD2, CDC14B, SENP2, STAG2, DVL2, TEAD4, PAK6, RGL2, SMC1A, MAD2L1, RAG1, INPP5J, PIP4K2B, WNT3, DLG2, PDHA1, ENO2, DLG4, ULK1, WNT7B, TRIP10, FLOT2, DRD2, RPS6KB2, PPARG, LATS2, INSR, CAB39L, MED12, RHOQ, RUVBL1, FGF13, CPT1C, ACSBG2, RB1, NTRK2, NFKBIB, KIT, PRKAR2B, CARD11, WNT16, MAP2K7, CAT, ITGA2B, PIAS4, CREB1, TGFB2, AMOT, SLC27A1, ELOB, ANGPTL4, BCL2L11, TCF7, DDIT4, MAPK14, DLG1, RALB, SMAD7, GNAI2, EREG, ORC2, SERPINE1, ROCK2, CISH, CXCL2, RASA2, IFNGR2, NFATC2, PTGS2, ACACB, JAK2, PLCB4, E2F1, IPPK, RAC3, DKK1, TCF7L2, SLC27A6, PORCN, EHHADH, SMC1B, MAPK8IP1, EGLN1, PLA2G4C, SOX2, PLA2G12A, PPP2R1A, RICTOR, STK11, RELB, PPP2R2C, ILK, ACSL1, CCN2, GNG4, YWHAE, PIK3R3, MED16, WNT10B, NOTCH1, P2RY1, CACNA1C, LYN, THRA, DUSP3, SLC16A2, IL6R, GYS2, NOTCH3, DUSP10, DBI, EPHA2, ADORA2B, FGFR4, MAPK8IP2, TAB3, CREB3L1, WNT3A, CBL, TP53BP2, NF2, TRAF6, ITPR2, PPP1R3B, PLCG1, MAPKAPK3, CACNA2D4, E2F2, TAB2, PDK1, EIF4B, S1PR1, BCL10, CACNG7, ATM, ULK3, RAB5B, LPAR2, NFKB2, FGF5, CACNA2D3, ATP1B3, PTPRR, PPP1R3C, FZD2, NGF, MAP2K6, CACNB4, EGLN2, ITCH, RASA3, GYS1, HBEGF, FBXW11, TNFRSF1A, ITGAV, PLCE1, IKBKG, PRKX, BIRC3, INPP1, MCM5, SHC3, CTNNBIP1, BMP8B, CXCL1, NKD1, RPS6KA3, E2F5, IL7R, CDC26, ITGB1, CBLC, SREBF1, SIPA1, ACTB, ARAF, BPNT2, BAMBI, MOB1B, TEAD1, FKBP5, CACNA2D1, SCP2, ITGB2, TNF, PPP3CB, MAPKAPK2, BTC, FYN, PTK2, DGKI, CSF1, LHB, CXCL8, CXCL10, CDS1, RRAGD, MECOM, TRADD, ELK1, LIPE, CDK7, DGKG, PRKAA2, CACNG4, LPAR3, FOXO1, PLA2G4B, RASSF5, FGFR1, NF1, ADCY6, MRAS, TRAF2, INPP4B, CHEK2, ESR1, PRKAR1B, FZD1, FZD8, TLR4, NRG1, CXCL3, MAGI3, ATP1B1, IRAK1, CDC20, CREB5, DUSP8, CDC42, HMOX1, RGL1, SLC2A4, ETS2, PPP2CA, CXCR1, MAP4K2, CSF2, DUSP9, IGF1R, CCNA1, PIP5K1A, BMPR2, GNAS, PIP4K2C, HDAC3, MAP3K2, PLA2G4E, MAP3K11, TRAF1, SFN, CCL27, CDC16, SLC27A2, ULK2, PDGFRB, AKT2, MED24, MED13L, BMP2, FZD7, PGK1, RAP1GAP, CXCL11, PRKACB, CCR7, GNG10, CCND3, CCL22, HSPB1, GRK6, GLI2, PDGFD, SMC3, PDE3B, CDC45, NKD2, VEGFA, STAT2, VEGFC, CSF1R, IRF1, ANAPC11, RIPK1, IL1R2, TAOK1, RAC1, RAPGEF5, DUSP2, CCNE2, SIPA1L2, STAT5A, GNA12, TCF7L1, PRKAG1, PLA2G6, PLTP, RRAGB, MLKL, PRKAR1A, CACNG8, CREB3L2, DUSP1, MAP4K4, BIRC2, PLCD3, FLNA, MTM1, CCNA2, GRK5, CDC25C, RASAL1, BCL6, NTF3, PDGFA, TLN2, BCL3, LAMTOR3, WNT2B, CCND2, PLK1, RAP1B, PLCD1, SOCS5, PIK3CA, RBL1, PLAU, FPR1, NCOA2, MAP2K1, PFN4, SLC16A10, CACNA1B, TFDP2, FKBP4, THRB, AGAP2, MET, ATF2, PLAAT3, RPS6, STAT5B, VANGL1, ATF4, ARRB2, GNAO1, STK3, PPARA, PFKFB3, PLCB1, WNT6, CDC23, KAT2B, ANGPT4, PAK2, DUSP4, RXRB, TEAD2, SORBS1, APC2, FOXO6, PAK4, RASGRF1, WNT5A, FOSL1, F2R, NFKBIE, IL18R1, KITLG, YWHAH, CDS2, ETS1, ACSL5, PGAM5, SFRP1, AXIN2, PRKCD, RAC2, CD40, LEF1, LPAR4, NCOA1, SYNJ2, WEE1, CAMK2B, SKP2, PRKCQ, CASP7, TAOK2, MYC, CCNB2, FGF2, PDGFB, MAGI2, MAPK11, IRAK4, RPS6KB1, FZD4, RRAGC, PRKAB2, MAP2K5, TGFB1, SCD5, CDKN1C, MAP3K12, PLD2, ACOX2, FZD5, PRKAA1, RAB5A, CACNB3, GNB4, VASP, PIK3C2A, YWHAB, FLNC, FYB1, IL1B, ANAPC2, SLC27A4, PTTG1, TNFSF11, SPHK2, MAP2K2, FZD6, RELA, CDK6, FGFR3, PPP3R1, MAPK10, PRLR, PRKAG2, CPT2, FZD10, TGFBR2, PFKFB4, LPAR1, PIK3CD, PIK3CB, MAD1L1, FZR1, MEF2C, TIAM1, MAPK7, SOCS1, VANGL2, ATG12, TIMP1, MAPT, TSC2, TBL1X, TP73, DAAM2, SNAI2, RCAN2, IMPA1, MOB1A, PIP4K2A, MAPK3, PRICKLE1, FASN, CASP8, TH, ADCY9, RHOA, SKP1, WNT9A, CAMK2D, SMAD1, CUL2, EIF4E, CCNE1, ECSIT, ICAM1, MLST8, CACNA1S, PREX1, ID2
Column: 41598_2017_19010_MOESM15_ESM.xlsx-LN1_vs_LN2-Unnamed_224
Caption: and interactions with the extracellular matrix (ECM) than ZsG cells (Supplementary Tables 7A and **7B**)  Supplementary table 7B

Genes (728): CCND1, SHC3, FOXO1, MAP2K1, IMPA1, IL1R1, SIN3A, PYCARD, SMURF1, TP53BP2, STK3, LHB, BCL6, PVR, PPP2R3A, BMP2, MAGED1, POLR3E, ATP1B3, STAT5B, EIF4EBP1, BDNF, TGFBR2, SLC16A2, WNT6, CASP1, CREB3L1, G6PD, PIK3C2A, PIK3CB, CARD11, MLKL, HLA-DPB1, PRPF3, FZD8, AQR, BIVM, SKP2, ATG12, SRSF2, BRAF, CXCL12, STAT1, PERP, NGF, UPF1, CCNA2, CDK6, FOXO3, TBK1, DLG4, PDHA1, TCF7L1, CBL, FZD1, BCL3, GSTA4, HSP90B1, CD22, CSTF2, PPIE, XIAP, OCLN, CARD9, PLCB3, TF, SRSF7, CDC20, JAK2, NOTCH3, FZR1, PRKX, CCNB2, CDC45, CCL22, JAK3, RBL1, ARAF, MAPK14, NTNG2, ITPR2, EGLN2, RIPK1, WNT2B, WNT7B, RAPGEF1, VTCN1, PMAIP1, STAT2, GPX8, RB1, RBM22, GSTP1, SKP1, NLRP3, RXRB, ITPA, FZD6, GNG4, MED13L, PPP2R5B, SNRPD3, CUL7, SFN, INPP1, WNT3A, SNRPD1, TFDP2, DHDH, CDKN1B, F11R, TAB3, SESN3, CCNH, CAT, APEX2, PPIL1, SHISA5, CDC42, UBA2, PIK3AP1, PLA2G4E, CD82, CDS2, PFKFB4, MAPK7, PRLR, CXCL10, INPPL1, PRKAA2, IMPDH1, SRM, CBLC, NRXN2, CCL26, GGCT, PLCD1, IRAK4, SAE1, TNFRSF11A, CREB3L2, FRS2, PIAS4, CISH, AKT2, PRKACB, ALDH1A3, SYNJ2, CASP7, AKT3, INPP4B, PI4KA, XRCC4, TXNDC12, RAD23A, TNFRSF10A, NOD1, SOCS7, FZD4, ODC1, ENDOG, CLDN15, ALDH3B2, YWHAH, CNTN1, CLP1, CDKN1C, CDC40, PRKCE, VCAN, RFK, TRIP12, STING1, APC2, CXCL11, LIG4, POLR2H, PLCB1, SELPLG, U2AF2, CDC23, MAGI2, GTF2H4, NEDD4, DLG2, CFTR, MOB1A, CXCL1, TGFB1, CADM3, CLDN23, ERCC2, SPN, POLL, SORT1, ACP5, NXT2, IKBKG, SNRNP27, MCM5, L1CAM, AXIN2, ADCY6, NTHL1, UCK2, PPP2CB, UBE2A, HERC4, RAC2, VEGFA, MED16, ERCC5, BEX3, DET1, IL18R1, TCF7, CDC27, HLA-DQB1, ITGAV, MED12, TDG, FZD9, SH2B3, TP53I3, LYN, RELB, CDK7, NCAM1, WWP1, CHEK2, CSF1, ABCA5, LEF1, POLM, MED14, PYM1, GAB2, CD86, PLK1, ADCY7, CXCR1, THOC3, PRKCA, PTTG1, GSTM4, PTPRM, ABCG2, AGAP2, STK11, SRSF1, UBA7, SMURF2, CASP8, PPP2R1A, NCAM2, PRPF4, STAG2, CDH15, TOP3A, DDB2, NCOA1, GNG11, FZD7, SF3B4, SOCS5, NLGN4Y, ELOB, UBE2W, ULK1, CUL2, ATG4C, TREX1, CCNA1, ABCG1, BMP8B, TEAD4, POLD1, NECTIN2, HLA-DPA1, ZMAT2, RBMX, YWHAB, PML, KLHL13, UBE2G1, IFNGR2, PLA2G4C, EDN1, TEC, SDC4, TRAF1, RAG1, GSTM3, CDH4, JUNB, BID, PTGS2, CXCL3, HPRT1, NOD2, BNIP3, MSI2, IRAK1, HLA-C, PMS2, GNB5, CSF2, PRKAG2, LAP3, ATP1A1, NEDD4L, PPP2CA, WNT9A, ABCB1, MAP2K5, NFKB2, PAK6, GLI2, TNFSF11, PIP4K2B, IGF1R, NEIL2, ATG4D, RAC1, MSH2, PLA2G4B, JAM3, NAT1, EME1, NRAS, ETF1, PLAU, ADCY9, YWHAE, AKR7A2, APAF1, MYD88, E2F5, CDC14B, LSM4, TAB2, MAP2K2, DGKI, CUL4B, NF2, RASSF6, CDH2, TIAM1, UBE2G2, GLUD2, LSM7, UPF3B, RPS6, PRKAR2B, ABCC9, MSH3, PLCG1, SLC2A4, TRIM37, CETN2, GNAI2, PLA2G4A, PLCB4, MTM1, SDC3, STEAP3, NFKBIB, ZMAT3, IRF1, OCRL, DCLRE1C, NRCAM, ANAPC11, PRKAR1B, ITGB2, RNMT, HDAC3, SERPINB5, NKD1, PIP4K2A, MID1, RELA, PGK1, CD8A, IRAK2, WNT3, ABCA12, ATF2, ENO2, ITGA4, PDK1, PRKAA1, CHERP, NCOA2, ROCK2, SESN2, CDC26, IL18, SOX2, ENPP1, TRAF2, CARD8, BIRC3, ERCC1, RCAN2, MKNK2, MYC, GSS, PRPF8, FIP1L1, VAV2, GCLM, RPS6KA2, NTRK2, DBF4, IMPDH2, TEAD2, CREB5, MAVS, RRM1, CCL2, NLRP1, IGFBP3, CARD6, MPG, PLCD3, ATG4A, IL1B, GGT1, PABPC3, TEAD1, BIRC2, TOP3B, CXCL2, TXNL4A, CREB1, CTNNB1, SYMPK, SMAD1, CNTNAP1, PRKAG1, RNASEH2A, CRKL, FOXO6, NAA38, TNF, THRA, PIP5K1A, PPP3R1, CDA, HMOX1, FBXW11, CCNB1, S1PR1, STAT5A, RAP1A, PAK2, TFRC, GGT6, EGLN1, POLR2F, POLR3G, ATG5, VEGFC, HLA-DOB, STK4, MAOB, CDS1, SMAD7, UGT1A6, CYP1A1, PARP4, ATG7, IL1A, MAPK10, PCBP1, NTF3, TP53, TLR4, KIDINS220, CCNE2, ATP2A2, FZD5, CADM1, NEIL1, SNU13, RBM8A, GGT5, CDC16, ANGPT4, GADD45B, CD274, PFKFB3, NCBP1, SERPINE1, MED24, NLGN2, UBE2D2, TRAF6, PLCG2, GRK6, KEAP1, FMO4, CDC34, RPS6KA3, FZD10, PRKAR1A, MAD1L1, SNRPE, UBA6, MAP2K7, ITGB8, RAP1B, GRK3, CCR7, PAK3, SMG5, PABPC4L, CCND2, PGAM5, DAPP1, GNG10, PRPF38A, PARD6A, TNFRSF1A, IKBKE, SOCS1, ESR1, HDAC1, NEGR1, RPA3, PPM1D, SELL, SMC1A, KLHL9, FZD2, AOX1, WEE1, HSD11B1, RFC4, BLVRB, PARD6B, DVL2, WNT10B, IRF3, ID2, BIVM-ERCC5, TNFAIP3, HNRNPU, CCNG1, ABCA1, RHOA, INSR, CCN2, CAMK2B, PSEN2, CAMK4, BUD31, IL7R, ICAM2, ACTB, ATF4, TRADD, CAPN2, PIK3R3, ABCD1, PIK3CA, HNRNPA3, PXN, FMO5, CCND3, TGFB2, TP73, IL6R, TSC2, WNT5B, NECTIN3, WNT16, CPSF4, CD72, PELO, RAC3, RPA4, IL15RA, GSTO2, HLA-A, ITGB7, GRK5, GNB4, ITGB1, ARRB2, MOB1B, SF3B1, E2F1, BMPR1B, PABPC5, RPA1, MAG, ORC2, PRKCD, PRPF31, SRSF9, GLUD1, NEO1, NECTIN1, MAPK11, ATG4B, CXCL9, ADH5, BPNT2, IRF7, ERBIN, MAOA, PAK4, WTIP, NFKBIE, SMC3, ITCH, ATP1B1, LATS2, ANAPC2, CAMK2D, SLC16A10, CCNE1, FLAD1, EIF4A3, INPP5J, DGKG, SYNJ1, DPYD, GTF2H2C, THRB, LCK, ALDOA, MAPKAPK2, ICAM1, IPPK, ACP3, CASP6, DFFB, IFITM1, E2F2, RAD50, TICAM1, PLCE1, PDCD1LG2, CYP2S1, KAT2B, UBE2Z, GTF2H2, POLD4, GUSB, WNT5A, MAPK3, UBE2Q2, PPP2R5D, ATM, DLG1, IL1RAP, TCF7L2, MGRN1, UPP1, NFATC2, ANPEP, BMPR2, RPS6KB2, CXCL8, AMOT, POLR1C, XRCC1, BAX, PIK3CD, PTK2, PIP4K2C, MAP2K6, RPS6KB1, PPP2R2C, IRAK3, ABCA7, ERCC8, EIF4E, PRKCQ, CLDN9, FYN, GCLC, IMPA2, NGFR, PPP3CB, THOC2, HERC3, NOTCH1, UBA1, POLR2L, SDC2, BUB1B, CD81, POLR2E, HLA-B, IL6, BCL2L11, PRKAB2, MAD2L1, PREX1, SF3B5, ULK2, BCL10, CDC25C, XAB2, ULK3, MGST2, SNAI2, CCL27, GLG1, ICAM3, TIMP1, NLK, LSM2, SF3A2, SESN1, RPS6KA1, CD40, GTSE1, SMC1B, TH, LIG1, RHOBTB1, POLR3D, AKR1C1
Column: 41598_2017_19010_MOESM15_ESM.xlsx-LN1_vs_LN2-Unnamed_226
Caption: and interactions with the extracellular matrix (ECM) than ZsG cells (Supplementary Tables 7A and **7B**)  Supplementary table 7B

Genes (509): CBL, ITGB2, UPRT, LIG1, MCM5, PPP2CA, RASAL2, MLST8, ACSL1, RAP1B, FZD9, CANT1, VEGFC, PAK3, GTF2H4, ITPA, AGAP2, WNT10B, TFDP2, NF2, PIK3CB, PLK1, TP53BP2, GNAS, ACSL5, WNT6, TKT, FYB1, GUCY1A1, TP53, RGS14, MOB1A, MAGI2, HEXB, CDA, DERA, PIK3R3, STAG3, ENTPD4, RPE, IGF1R, PLCB3, PRUNE1, NME1, BRAF, RRAGB, RFC4, LIG4, ANAPC2, SCP2, ADCY9, ANGPTL4, TSC2, NKD1, UCK2, ILK, FGFR4, NPR2, RAP1A, PPP3CB, STK4, SCD5, TLN2, LPAR1, POLM, SFN, RAP1GAP, ANAPC11, ADPRM, ERCC2, CA9, GNB5, PTK2, CYB5R1, RAD50, ACSL4, PRKCA, PPP2CB, WNT7B, ABL2, AKT1S1, WNT3, PDE3B, FOXO6, ENPP1, FZR1, RHOA, BIVM-ERCC5, CAMK2D, RAD23A, ENTPD3, GMDS, NFATC2, GALK1, RPA1, RENBP, CCNH, PGM3, RAG1, PAPSS2, CPT1B, TP73, RPS6KA3, E2F2, FGFR1, BMP8B, UPP1, GLI2, NME3, PLA2G4E, DRD2, PAK6, CMPK2, MAPKAPK2, GLUD2, EPHA2, CSF1, DDB2, TEAD2, MAGI3, RAB5B, BIRC2, CCNB2, MYC, MAPK11, PDE4A, SLC27A6, YWHAH, POLL, NT5M, AK3, CAD, RB1, FGFR2, PDGFC, STAG2, NGFR, STK11, ULK1, POLR1E, NGF, BMPR2, FZD7, TXNRD1, ATM, POLR2G, GNPDA1, APC2, PGM1, RRM1, RAPGEF2, ANGPT4, PLTP, PDE4B, MOB1B, IL7R, PLCB1, LEF1, ITPR2, YWHAE, WNT5B, POLD1, SPHK2, POLR3G, POLR1H, DHODH, BUB1B, GAB2, E2F5, PLCE1, BCL6, KIT, TEAD4, HDDC3, MAPK10, SLC2A4, BIVM, FZD6, FCSK, GNAO1, DPYD, PDGFD, RAPGEF1, POLR2E, MAD1L1, POLR2D, SLC27A1, KITLG, DCLRE1C, DCTPP1, BTC, AMPD3, PLD2, PLCG1, CBLC, RASA3, RPS6KB1, AK5, CA2, DVL2, IMPDH2, GLUD1, PDGFA, ATIC, PLA2G4A, VEGFA, ERCC5, ETS1, RRAS, SLC27A5, CA5B, OLR1, MAPKAPK3, PIK3CA, CPT1C, VASP, ORC2, CYB5R3, SKP2, WNT5A, RAC3, CDKN1C, PDE5A, SMC1A, ULK2, CAB39L, AKT2, POLR1C, GUCY1A2, G6PD, MAPK3, AXIN2, FZD5, E2F1, PLCB4, FOXO3, APRT, P2RY1, PPP2R5B, CPT2, CCN2, RAPGEF6, POLR2H, PRKAA1, UGDH, MAP2K2, ULK3, HDAC1, WEE1, FGF2, RPA4, ITGB1, CCND1, RPA3, PGLS, PRKX, PDE7B, NTPCR, BCL2L11, NLK, NUDT5, HSPB1, BNIP3, ALDOA, EREG, CDC14B, CYB5R2, PFAS, PDGFB, TGFB2, GADD45B, ACSBG2, POLR1B, CA8, SCD, BMP2, CDKN1B, SIPA1, MRAS, LPAR3, NPL, CMPK1, RASSF5, SGO1, PRKAG1, FOXO1, RPS6KA1, ADORA2B, FZD2, CDK6, FZD8, TXNRD3, HBEGF, RPS6KA2, CDC20, NME1-NME2, ADCY6, TIAM1, POLR2L, EHHADH, RAPGEF5, PLA2G12A, GNE, GFPT1, FPR1, ELK1, PPP2R2C, AR, PARD6A, CDK7, CAMK2B, ARAF, CCNE2, AKT3, CCND2, EIF4B, DBI, WNT16, PTTG1, VAV2, RGL1, PPP2R1A, CCND3, UGP2, PPP2R5D, CTNNB1, WNT3A, EIF4E, NAGK, SIPA1L2, PLA2G4C, BMPR1B, TCF7L2, INSR, RAB5A, ITGA2B, NRAS, NUDT2, RBL1, RPS6, AMOT, NRG1, RASAL1, NME7, SMAD7, CMAS, TCF7L1, GNB4, IMPDH1, ETS2, GTF2H2C, DDIT4, RASGRF1, ERCC1, CA13, FZD1, FZD10, PIK3CD, SHC3, FGF13, GFUS, EIF4EBP1, CCNB1, TALDO1, TNF, H6PD, FADS2, RPS6KB2, CDC27, CPEB1, PXN, POLR3D, RGL2, POLR3E, NT5C, SORBS1, STAT5B, PLA2G4B, TGFB1, ACOX2, GNG4, PRKACB, MAGI1, MAP2K1, RALB, FGFR3, AK4, S1PR1, CDC26, CDC42, ENTPD1, WTIP, TEAD1, CCNE1, CSF1R, DLG4, MAP2K6, CCNA2, GNG11, SLC27A2, PLCG2, NUDT16, MAPK14, RAC2, POLR2F, PAK4, SERPINE1, CTPS2, SKP1, DLG2, SMC1B, GALE, PARD6B, CDC16, ADSL, SPHK1, PPARG, MET, CETN2, FZD4, CDC23, STK3, AK2, SOX2, F2R, PTGS2, LPAR2, STAT5A, GNAI2, RASSF6, GTF2H2, SNAI2, PRKAB2, RELA, MAD2L1, TYMS, WNT9A, ID2, FBXW11, WNT2B, HEXA, RXRB, LATS2, ERCC8, GART, HPRT1, CDC45, PRKAA2, TBK1, ADCY7, NT5C2, ADA, PRPS2, NME2, XRCC4, NF1, DLG1, NT5E, GUCY2C, CHEK2, PAK2, RNASEH2A, GMPR, LPAR4, ENTPD2, PLAAT3, SMAD1, POLD4, RRAGC, CDC25C, PLA2G6, CCNA1, PFKM, CAT, PDE2A, SLC27A4, TGFBR2, KSR1, PPP3R1, DCK, GNG10, DBF4, CRKL, ATG12, RASA2, PLA2G2A, IL6, FGF5, UAP1, SMC3, RICTOR, PPARA, PAPSS1, CUL4B, SIPA1L3, GFPT2, RAC1, PDGFRB, MAP2K7, CA12, YWHAB, PFN4, TCF7, IKBKG, FBXO43, GLUL, RRAGD, PRKAG2, ACTB
Column: 41598_2017_19010_MOESM15_ESM.xlsx-LN1_vs_LN2-Unnamed_228
Caption: and interactions with the extracellular matrix (ECM) than ZsG cells (Supplementary Tables 7A and **7B**)  Supplementary table 7B

Genes (611): MMAB, HLA-DPB1, CXCL11, CADM3, LEPR, CD38, ATF2, CD44, ICAM3, MRAS, STX4, SPRED1, MEF2C, CD8A, GAS1, FZD2, HLA-DOB, ADCY6, FYN, COL4A1, COL1A2, CD47, VTCN1, GNAO1, TBK1, JAK1, ARAF, TH, ITGA10, IL20RB, HSPB1, PAK3, WNT6, CACNB3, BIRC3, GNB5, COL6A1, NEDD4L, PLA2G4E, CXCL1, RGS2, SCN5A, NOTCH3, TNFRSF11A, RPS6KB1, NSF, MAPKAPK2, IL1B, ATP6V1H, CLDN9, CASP7, HLA-A, TCF7L2, PRKAG2, CAMK1, SLC5A1, IL20RA, CACNA2D1, SMO, NRCAM, FAAH, MKNK2, HMMR, CCND1, FOSL1, PPP2R5B, CSNK1G1, TAB2, STX1B, PTGS2, IL6ST, KCNMB4, KITLG, TCIRG1, PGAM5, NOD2, CDC42, IL11, NOTCH1, CACNB4, NECTIN2, CACNA2D3, ACTG2, PIK3CD, RRAS, PLCG2, ATP7A, F11R, CCL27, NCOR2, NUMBL, HLA-DPA1, CACNA2D4, PSEN2, PRKAA1, MAP2K5, CBL, WNT5B, MGLL, MET, VCAN, CACNA1S, PRKCD, COL27A1, HMOX2, RPS6, COX6B2, COX5A, RGL1, DTX3, CDH2, ITPR2, CLTA, BIRC2, NLK, PPP2R3A, PVR, ITGB8, IL2RG, RASA3, GLG1, FGF5, FGF2, IL12A, THOP1, PDK1, STK4, IGF1R, SPP1, APC2, CCND2, ATF4, CACNA1C, LAMA3, PPP2R5D, ITGA2, COX4I1, CUL2, PAK6, UQCRC1, STAM, OSMR, HLA-DQB1, RAC3, ALDOA, TNFAIP3, MAML3, RASGRF1, PFKFB4, RASA2, PDGFD, BAMBI, ITCH, GNG4, CREM, PTCH1, STK36, MAP2K7, THBS3, RGL2, SCNN1G, SPN, UQCRB, CNTNAP1, SLC9A6, AKT2, ATP2B1, OXTR, COX7C, FECH, IFNAR1, COX7B2, FOXO3, RFNG, DVL2, ADRA1B, IL6R, PLCB1, COL3A1, MAPK11, BMP2, PDGFC, COX5B, COL2A1, DYNC2H1, ADORA2B, FGFR1, IFNAR2, ITGA4, TNF, RAC1, DTX2, IL13RA1, MYLK, STAM2, RASAL2, IKBKG, DLL3, ADRA1D, COL1A1, UGT1A6, JAM3, SPHK1, CAMKK2, AGRN, RALB, IL15RA, STAT5A, ARHGEF1, CCL26, NGF, MYLK4, PPP2CB, ITGA11, HHIP, CSF3, CSNK1G2, STXBP1, PAK2, LIFR, CISH, CNTN1, RIPK1, PLCB3, WNT3A, NLN, PLA2G2A, IL23A, TP53, SPRY1, GABRG2, PLAAT3, CLTC, CREB3L1, COX10, PDGFRB, BLVRB, ELOB, FGF13, PXN, DAGLA, BCL3, MAGI2, CXCL10, PPP2R1A, AP2A1, FZD4, STX3, TLR4, CASP8, ATP2B4, SCN1B, MME, COL5A3, TNNT2, AXIN2, AKT3, EGLN1, ATP1B1, KCNJ12, PRKACB, ABL2, COL4A6, PPP2R2C, PFKFB3, WNT3, ROCK2, TRAF2, NECTIN1, MT1X, MT2A, GRK6, TRADD, NRXN2, LAMA4, ITGB7, PIAS4, FGFR2, CLDN15, HSD11B2, CXCL2, UQCRC2, ENO2, HMOX1, HLA-B, SPHK2, GABRA3, NKD1, NTNG2, CXCL3, IFNGR2, ATP6V1B1, ETS1, VEGFC, ATP1B3, SCNN1A, CDH4, CCL22, CAMK2B, IL13RA2, PAK4, CTNNBIP1, CACNA1B, PLCE1, ESR1, ARHGEF11, PLA2G4B, NAPA, MYL6, ATP6V0C, PPP3R1, IL7R, AP2S1, FRAT2, WNT16, COL4A4, MAPK10, DNM1, COL6A2, NCSTN, NLGN2, ARRB2, L1CAM, PRKCQ, IL24, ATP6V1E1, PRKCA, CACNG8, FTH1, GNAI2, PPP2CA, LAMB3, TBL1X, WNT9A, PRICKLE1, SOCS5, CACNG7, EEF2, EDN1, ITGA2B, COL5A1, CXCL9, JAK3, KAT2B, PORCN, NGFR, CLCF1, GAB2, MAP2K2, GNG10, PLA2G4A, MT1M, JUNB, FZD5, CSNK1A1, CSF1, CLTCL1, PLA2G6, NKD2, PIK3R3, NFKBIB, LAMA1, OCLN, MT1E, CSF2, CD22, PLA2G4C, TNFSF11, PPP1R12A, SDC4, PIK3CA, VDR, RAP1A, PPOX, CTNNB1, STEAP1, ITGB2, STX2, RAMP2, STAT6, COL5A2, TFRC, ATP1A1, WNT2B, NPR2, SFN, ATP6V0D2, PLA2G12A, ADCY7, TCF7, GPC4, ETS2, PRKAG1, STAT5B, SELL, CAMKK1, CBLC, TRAF1, EPHA2, SPRED3, WNT5A, SLC8A1, MAP2K1, SFRP1, RAPGEF5, CACNG4, VANGL2, TNC, GNA12, HLA-C, MLKL, UQCR10, ITGA3, ICAM2, SENP2, TAB3, FN1, CD86, RUVBL1, GHR, LAMA2, LAMC1, ANGPT4, UQCRH, PPP3CB, CCND3, ELK1, ATP6V0B, CREB3L2, MYL9, IL7, LYN, NCAM1, TF, GUSB, PTK2, NF1, DTX1, GABRP, TYK2, CCR7, GUCY1A1, PDHA1, SKP1, IL12RB2, ITGB1, TIAM1, PIK3CB, KCNMA1, IRF1, COL6A3, PDCD1LG2, CREB5, FZD6, COX6B1, HMBS, TPM3, NFATC2, VANGL1, RASAL1, TRPM2, ACTC1, FZD10, DKK1, MAPK14, ICAM1, GLI2, CPLX1, SOCS1, PPP1R12C, ARHGEF12, SDC2, VEGFA, PLCG1, HDAC1, FGFR3, ADAM17, SLC26A6, ADRB2, PREX1, RASSF5, EPRS1, STEAP2, CRKL, MAPKAPK3, GUCY1A2, PTPRM, CSF1R, MAPK3, FGFR4, RELA, RAP1B, NCAM2, EIF4EBP1, ATP6V0A4, EGLN2, CD40, CAMK2D, FZD1, PGK1, FBXW11, CXCL12, JAK2, KSR1, UQCRQ, RAB5B, TNXB, GNG11, CD274, WNT10B, ITGAV, PLD2, STAT1, MAML2, SOCS7, COX6C, INSR, PRKX, ITGA1, IL18R1, ATP6V0E2, MT1F, NEGR1, GABRA2, GRK3, CREB1, RAB23, LHB, TNFRSF1A, DYNC1I1, BRAF, COX8A, TCF7L1, CADM1, LAMC2, TIMP1, AGT, CTSA, AP2A2, SPRY2, DCTN4, UQCR11, ANPEP, RPS6KB2, THBS2, MAPK7, PRLR, MYC, CLDN23, SNAP25, FZD9, GLI1, FZD7, SHC3, MAG, SERPINE1, PRKCE, GNB4, KIT, CDKN1B, NLGN4Y, FTL, PDGFA, GNAS, TRPM7, KCNJ2, NECTIN3, EIF4E, APH1B, WNT7B, DAAM2, RAB5A, SPRY4, PDGFB, SDC3, ATP2A2, NEO1, CCL2, RAC2, GRK5, ATP6V1E2, COL11A1, LEF1, CDH15, FZD8, SELPLG, ADCY9, PRKAB2, TRPV6, NR3C2, ALAS1, CYC1, UNC13A, CAMK4, RHOA, IL6, VAV2, ACTB, ATOX1, MAP2K6, ITGB4, STAT2, ITGA7, RAB3A, NRAS, PLCB4, CLTB, CXCR1, PRKAA2, CXCL8, RYR1
Column: 41598_2017_19010_MOESM15_ESM.xlsx-LN1_vs_LN2-Unnamed_230
Caption: and interactions with the extracellular matrix (ECM) than ZsG cells (Supplementary Tables 7A and **7B**)  Supplementary table 7B

Paper: PMC5792437 (part 38 of 66)
